Gene lists read by software from the paper's tables and supplementary files (Rummagene). Names were converted to human gene symbols, whatever the organism studied; row order is not kept.

Genes (6): CES1 CYP2C19 CYP2C9 CYP1A2 CYP2B6 CYP3A4
Column: mp5c00462.nxml-1-rCYP_CES_isoform

Genes (5): CYP2C19 CYP1A2 CYP2C9 CYP3A4 CYP2B6
Column: mp5c00462.nxml-2-CYP_isoform

Paper: PMC12673578
